Paper: PMC5668958
Source: Rummagene, which extracts columns of genes from supplementary tables. Genes are given as human symbols even where the study used another organism, and not in the table's order.

Column: 12931_2017_Article_667.nxml--Unnamed_0
Caption: more detailed information about the underlying inflammatory pattern of OLD patients, we have measured Th-**2**  Differences in the inflammatory profile between the 2 groupsIL-13IL-17IL-5IL-6IL-8TNFPeriostinFENOBlood Eos (cels/μl)
Genes (5): IL13, IL17A, IL5, IL6, TNF
